Paper: PMC12672461
Gene lists read by software from the paper's tables and supplementary files (Rummagene). Names were converted to human gene symbols, whatever the organism studied; row order is not kept.

Column: Table2.xlsx-Sheet_1-Supplementary_Table_2_List_of_PCD_genes
Genes (7): CA9 CHUK IKBKB IKBKG NFKB1 NFKBIA RELA

Column: Table2.xlsx-Sheet_1-Unnamed_1
Genes (627): AATF ABL1 ACAA2 ACKR3 ACTB ACTG1 ACVR1 ACVR1B ADORA1 AEN AGT AGTR2 AIFM1 AKT1 AKT2 AKT3 ANXA6 APAF1 APPL1 AR ARHGEF2 ARL6IP5 ARMC10 ARRB2 ASAH2 ATF3 ATF4 ATM ATP2A1 ATP2A3 ATP5IF1 AVP BAD BAG3 BAG5 BAG6 BAK1 BAX BBC3 BCAP31 BCL10 BCL2 BCL2A1 BCL2L1 BCL2L10 BCL2L11 BCL2L12 BCL2L14 BCL2L2 BCL3 BCLAF1 BDKRB2 BDNF BECN1 BID BIK BIRC2 BIRC3 BIRC5 BIRC6 BLOC1S2 BMF BMP4 BMP5 BMPR1B BNIP3 BNIP3L BOK BRCA1 BRCA2 BRSK2 BTK CAAP1 CAPN1 CAPN2 CASP1 CASP10 CASP12 CASP2 CASP3 CASP4 CASP5 CASP6 CASP7 CASP8 CASP8AP2 CASP9 CAV1 CCAR2 CCK CD14 CD24 CD27 CD28 CD38 CD3E CD44 CD5 CD70 CD74 CDIP1 CDKN1A CDKN2D CEBPB CFLAR CHAC1 CHCHD10 CHEK2 CHUK CIB1 CIDEB CLU COA8 COL2A1 CRADD CREB3 CREB3L1 CRH CRIP1 CSF2 CSF2RB CSNK2A1 CSNK2A2 CTH CTNNA1 CTSB CTSC CTSD CTSF CTSH CTSK CTSL CTSO CTSS CTSV CTSW CTSZ CTTN CUL1 CUL2 CUL3 CUL4A CUL5 CX3CL1 CX3CR1 CXCL12 CYCS CYLD CYP1B1 DAB2IP DAP DAP3 DAPK1 DAPK2 DAPK3 DAPL1 DAXX DBH DCC DDIAS DDIT3 DDIT4 DDX3X DDX47 DDX5 DEDD DEDD2 DELE1 DEPTOR DFFA DFFB DIABLO DIDO1 DNAJA1 DNAJC10 DNM1L DPF2 DYRK2 E2F1 E2F2 EDA2R EIF2AK3 EIF2S1 ELL3 ENDOG ENO1 EP300 EPHA2 EPO ERBB3 ERCC6 ERN1 ERN2 ERO1A ERP29 EYA1 EYA2 EYA3 EYA4 FADD FAF1 FAIM FAIM2 FAM162A FAS FASLG FASTK FBH1 FBXW7 FEM1B FGA FGB FGF10 FGFR1 FGFR3 FGG FHIT FIGNL1 FIS1 FNIP2 FOS FSTL1 FXN FYN FZD9 G0S2 GABARAP GADD45A GADD45B GADD45G GATA1 GATA4 GCLM GDNF GFRAL GGCT GHITM GNAI2 GNAI3 GPER1 GPX1 GRINA GSDME GSK3A GSK3B GSKIP GSTP1 GZMB HDAC1 HERPUD1 HGF HIC1 HIF1A HINT1 HIP1 HIP1R HIPK1 HIPK2 HMGB2 HMOX1 HNRNPK HRAS HRK HSPA1A HSPA1B HSPB1 HTRA2 HTT HYAL2 HYOU1 ICAM1 IFI16 IFI27 IFI27L1 IFI27L2 IFI6 IFNB1 IFNG IGF1 IKBKB IKBKE IKBKG IL12A IL19 IL1A IL1B IL2 IL20RA IL3 IL33 IL3RA IL4 IL6R IL7 INCA1 ING2 ING5 INHBA INHBB INS ITGA6 ITGAM ITGAV ITM2C ITPR1 ITPR2 ITPR3 ITPRIP IVNS1ABP JAK2 JMY JUN KDM1A KITLG KRAS KRT18 KRT8 LCK LGALS12 LGALS3 LMNB1 LMNB2 LRRK2 LTBR LY96 MADD MAEL MAGEA3 MAP2K1 MAP2K2 MAP2K5 MAP3K14 MAP3K5 MAPK1 MAPK10 MAPK3 MAPK7 MAPK8 MAPK8IP1 MAPK8IP2 MAPK9 MARCHF7 MAZ MCL1 MDM2 MELK MFF MIF MKNK2 MLH1 MLLT11 MMP9 MNT MOAP1 MPV17L MSH2 MSH6 MSX1 MUC1 MUL1 MYBBP1A NACC2 NANOS3 NBN NCK1 NCK2 NDUFA13 NDUFS3 NFATC4 NFE2L2 NFKB1 NFKBIA NGF NGFR NHERF1 NKX3-1 NLE1 NME5 NMT1 NOC2L NOG NOL3 NONO NOS3 NOX1 NR4A2 NRAS NTRK1 NUPR1 OPA1 P2RX4 P2RX7 P4HB PAK2 PAK5 PARK7 PARP1 PARP2 PARP3 PARP4 PAWR PCGF2 PDCD10 PDCD5 PDCD6 PDIA3 PDK1 PDK2 PDPK1 PDX1 PEA15 PELI3 PERP PF4 PHIP PHLDA3 PIAS4 PIDD1 PIH1D1 PIK3CA PIK3CB PIK3CD PIK3R1 PIK3R2 PIK3R3 PINK1 PLAGL2 PLAUR PLEKHF1 PLSCR3 PMAIP1 PML POLB POU4F1 POU4F2 PPARD PPIA PPIF PPM1F PPP1CA PPP1R13B PPP1R15A PPP2R1B PPP3CC PPP3R1 PRDX2 PRELID1 PRF1 PRKCA PRKCD PRKDC PRKN PRKRA PRODH PSEN1 PSMD10 PSME3 PTEN PTGIS PTH PTPN1 PTPN13 PTPN2 PTPRC PYCARD QARS1 RAF1 RB1 RBCK1 RELA RET RFFL RHOT2 RIPK1 RIPK3 RNF183 RNF186 RNF34 RNF41 RPL11 RPL26 RPS27L RPS3 RPS6KB1 RPS7 RTKN2 RTL10 S100A8 S100A9 SCG2 SCN2A SCRT2 SELENOK SELENOS SEPTIN4 SERINC3 SERPINE1 SFN SFPQ SFRP1 SFRP2 SGMS1 SGPL1 SGPP1 SH3RF1 SHH SHISA5 SIAH2 SIVA1 SKIL SLC25A5 SLC35F6 SMAD3 SNAI2 SOD1 SOD2 SORT1 SP100 SPTA1 SPTAN1 SRC SRPX SSTR3 STK11 STK24 STK25 STK3 STK4 STRADB STX4 STYXL1 TAF9 TAF9B TCF7L2 TERT TFDP2 TFPT TGFB1 TGFB2 TGFBR1 THBS1 TICAM1 TICAM2 TIMM50 TIMP3 TLR3 TLR4 TM2D1 TMBIM1 TMBIM6 TMC8 TMEM102 TMEM109 TMEM117 TMEM14A TMEM161A TNF TNFAIP3 TNFRSF10A TNFRSF10B TNFRSF10C TNFRSF12A TNFRSF1A TNFRSF1B TNFRSF25 TNFSF10 TNFSF12 TOPORS TP53 TP53AIP1 TP53BP2 TP63 TP73 TPD52L1 TPT1 TRADD TRAF1 TRAF2 TRAF7 TRAP1 TRIAP1 TRIB3 TRIM32 TRIM39 TUBA1A TUBA1B TUBA1C TUBA3C TUBA3D TUBA3E TUBA4A TUBA8 TUBAL3 TXNDC12 TYROBP UACA UBB UBE2K UBE4B UMOD UNC5B URI1 USP28 USP47 VDAC2 VNN1 WDR35 WNT4 WWOX XBP1 XIAP YAP1 YBX3 YWHAB YWHAE YWHAG YWHAH YWHAQ YWHAZ ZC3HC1 ZDHHC3 ZMYND11 ZNF205 ZNF385A ZNF385B ZNF622 ZSWIM2

Column: Table2.xlsx-Sheet_1-Unnamed_2
Genes (459): ABL1 ABL2 ACER2 ADRA1A ADRB2 AKT1 AMBRA1 ARL13B ATF6 ATG10 ATG101 ATG12 ATG13 ATG14 ATG16L1 ATG2A ATG2B ATG3 ATG4A ATG4B ATG4C ATG4D ATG5 ATG7 ATG9A ATG9B ATM ATP13A2 ATP6V0A1 ATP6V0A2 ATP6V0B ATP6V0C ATP6V0D1 ATP6V0D2 ATP6V0E1 ATP6V0E2 ATP6V1A ATP6V1B1 ATP6V1B2 ATP6V1C1 ATP6V1C2 ATP6V1D ATP6V1E1 ATP6V1E2 ATP6V1G1 ATP6V1G2 ATP6V1H AUP1 BAD BAG3 BCL2 BCL2L11 BECN1 BMF BNIP3 BNIP3L BOK C9orf72 CALCOCO2 CAMKK2 CAPN1 CAPNS1 CASP1 CASP3 CDC37 CDK5 CDK5R1 CETN1 CFTR CHMP2A CHMP2B CHMP3 CHMP4A CHMP4B CHMP4C CHMP6 CHMP7 CISD2 CLEC16A CLN3 CLU CPTP CSNK2A1 CSNK2A2 CSNK2B CTSA CTTN DAP DAPK1 DAPK2 DAPK3 DAPL1 DCN DDIT3 DDRGK1 DEPDC5 DEPP1 DHRSX DNM1L DRAM1 DRAM2 DYNC1H1 DYNC1I1 DYNC1I2 DYNC1LI1 DYNC1LI2 DYNLL1 DYNLL2 EEF1A1 EEF1A2 EIF2AK4 EIF4G1 EIF4G2 ELAPOR1 EP300 EPAS1 EPM2A ERCC4 ERN1 EXOC1 EXOC4 EXOC7 EXOC8 FBXL2 FBXO7 FBXW7 FEZ1 FEZ2 FLCN FOXK1 FOXK2 FOXO1 FOXO3 FTH1 FTL FUNDC1 FYCO1 FZD5 GABARAP GABARAPL1 GABARAPL2 GAPDH GATA4 GBA1 GFAP GNAI3 GOLGA2 GPR137 GPR137B GPSM1 GSK3A GSK3B HAX1 HBB HDAC6 HERC1 HGF HIF1A HMGB1 HMOX1 HSF1 HSP90AA1 HSP90AB1 HSPA8 HSPB1 HSPB8 HTR2B HTRA2 HTT HUWE1 IFI16 IFNG IFT88 IKBKG IL10 IL10RA IL4 IRGM ITPR1 KAT5 KAT8 KDM4A KDR KEAP1 KIF25 KLHL22 KLHL3 LACRT LAMP1 LAMP2 LAMP3 LAMTOR1 LAMTOR2 LAMTOR3 LAMTOR4 LAMTOR5 LARP1 LEP LEPR LGALS8 LRRK2 LRSAM1 LZTS1 MAP1LC3A MAP1LC3B MAP1LC3C MAP3K7 MAPK15 MAPK3 MAPK8 MAPT MCL1 MEFV MET MFN1 MFN2 MFSD8 MID2 MLST8 MT3 MTCL1 MTCL2 MTCL3 MTDH MTERF3 MTM1 MTMR14 MTMR3 MTMR4 MTMR8 MTMR9 MTOR MVB12A MVB12B NBR1 NCOA4 NEDD4 NLRP6 NOD1 NOD2 NPC1 NPRL2 NRBP2 NUPR1 OPTN ORMDL3 OSBPL7 PAFAH1B2 PARK7 PCNT PEDS1-UBE2V1 PEX5 PGAM5 PHB2 PHF23 PIK3C2A PIK3C3 PIK3CA PIK3CB PIK3R2 PIK3R4 PIM2 PINK1 PIP4K2A PIP4K2B PIP4K2C PJVK PLEKHF1 PLIN2 PLIN3 PLK2 PLK3 POLDIP2 PRKAA1 PRKAA2 PRKAB1 PRKAB2 PRKACA PRKAG1 PRKAG2 PRKAG3 PRKD1 PRKN PSAP PTPN22 PYCARD QSOX1 RAB39B RAB3GAP1 RAB3GAP2 RAB7A RAB8A RALB RASIP1 RB1CC1 RETREG1 RETREG3 RHEB RIPK2 RMC1 RNF103-CHMP3 RNF152 RNF41 RNF5 ROCK1 RPS27A RPTOR RRAGA RRAGB RRAGC RRAGD RUBCN RUFY4 SCFD1 SCOC SEC22B SESN1 SESN2 SESN3 SF3B3 SH3BP4 SH3GLB1 SIRT1 SIRT2 SLC38A9 SMCR8 SMG1 SNCA SNRNP70 SNX32 SNX5 SNX6 SPTLC1 SPTLC2 SQSTM1 SRC SREBF1 SREBF2 STAT3 STBD1 STING1 STK11 STUB1 SUPT5H SVIP SYNPO2 TAB2 TAB3 TBC1D14 TBC1D25 TBK1 TEX264 TFEB TICAM1 TIGAR TLK2 TMEM150A TMEM150B TMEM150C TMEM39A TMEM39B TMEM59 TOMM20 TOMM22 TOMM40 TOMM5 TOMM6 TOMM7 TOMM70 TP53 TP53INP1 TP53INP2 TPCN1 TPCN2 TREM2 TRIB3 TRIM13 TRIM14 TRIM21 TRIM22 TRIM27 TRIM34 TRIM38 TRIM5 TRIM6 TRIM65 TRIM68 TRIM8 TRIML1 TRIML2 TSC1 TSC2 TSG101 TSPO TUBA1A TUBA1B TUBA1C TUBA3C TUBA3D TUBA3E TUBA4A TUBA8 TUBAL3 TUBB1 TUBB2A TUBB2B TUBB3 TUBB4A TUBB4B TUBB6 TUBB8 UBA5 UBA52 UBAP1 UBB UBC UBE2N UBE2V1 UBQLN1 UBQLN2 UBQLN4 UCHL1 UFC1 UFL1 UFM1 ULK1 USP10 USP13 USP30 USP33 USP36 UVRAG VCP VDAC1 VIM VPS13C VPS13D VPS26A VPS26B VPS28 VPS35 VPS37A VPS37B VPS37C VPS37D WAC WASHC1 WDFY3 WDR24 WDR41 WDR45 WDR45B WDR6 WDR81 WIPI1 WIPI2 ZC3H12A ZKSCAN3 ZMPSTE24

Column: Table2.xlsx-Sheet_1-Unnamed_3
Genes (14): ATP7A ATP7B CDKN2A DLAT DLD FDX1 GCSH GLS LIAS LIPT1 MTF1 PDHA1 PDHB SLC31A1

Column: Table2.xlsx-Sheet_1-Unnamed_5
Genes (12): ATG5 ATG7 BECN1 CDC42 CDH1 CTNNA1 CYBB MYH14 RHOA RNF146 RUBCN UVRAG

Column: Table2.xlsx-Sheet_1-Unnamed_6
Genes (96): ABCC1 ACACA ACO1 ACSF2 ACSL1 ACSL3 ACSL4 ACSL5 ACSL6 AIFM2 AKR1C1 AKR1C2 AKR1C3 ALOX12 ALOX15 ALOX5 ATG5 ATG7 ATP5MC3 BACH1 CARS1 CBS CD44 CHAC1 CHMP5 CHMP6 CISD1 COQ2 CP CRYAB CS CTH CYBB DPP4 EMC2 FADS2 FANCD2 FDFT1 FTH1 FTL FTMT G6PD GCH1 GCLC GCLM GLS2 GOT1 GPX4 GSS HMGCR HMOX1 HSBP1 HSPB1 IREB2 KEAP1 LPCAT3 MAP1LC3A MAP1LC3B MAP1LC3C MT1G NCOA4 NFE2L2 NFS1 NOX1 NOX4 NQO1 OTUB1 PCBP1 PCBP2 PEBP1 PGD PHKG2 POR PRNP PROM2 PTGS2 RPL8 SAT1 SAT2 SLC11A2 SLC1A5 SLC38A1 SLC39A14 SLC39A8 SLC3A2 SLC40A1 SLC7A11 SQLE STEAP3 TF TFRC TP53 TXNRD1 VDAC2 VDAC3 ZEB1

Column: Table2.xlsx-Sheet_1-Unnamed_7
Genes (400): ABCA2 ABCB9 ABL1 ABL2 ACP2 ACP5 ADGRE2 AGA AGFG1 AHR AKT1 ANXA2 AP1B1 AP1G1 AP1M1 AP1M2 AP1S1 AP1S2 AP1S3 AP3B1 AP3B2 AP3D1 AP3M1 AP3M2 AP3S1 AP3S2 AP4B1 AP4E1 AP4M1 AP4S1 APOD AQP2 ARF1 ARL8B ARSA ARSB ARSG ASAH1 ATG13 ATG4A ATG5 ATM ATP10B ATP13A2 ATP6AP1 ATP6V0A1 ATP6V0A2 ATP6V0A4 ATP6V0B ATP6V0C ATP6V0D1 ATP6V0D2 ATP6V1H BACE2 BAG3 BCL2L11 BECN1 BLK BLOC1S1 BLOC1S2 BORCS5 BORCS6 BTK C1QL3 C9orf72 CACYBP CALCOCO2 CAPN1 CBL CBLB CBLL1 CD164 CD1D CD274 CD300A CD36 CD63 CD68 CD84 CD86 CDK4 CDK6 CFLAR CHEK1 CHGA CLCN7 CLDN5 CLN3 CLN5 CLNK CLTA CLTB CLTC CLTCL1 CLU CPLX2 CSNK1A1 CSNK1E CTNND1 CTNS CTSA CTSB CTSC CTSD CTSE CTSF CTSG CTSH CTSK CTSL CTSO CTSS CTSV CTSW CTSZ CUL1 DACT1 DAPK1 DDR1 DEF8 DNASE2 DNASE2B EGF EGFR EI24 ENTPD4 FER FERRY3 FES FGFR2 FGR FLCN FLT1 FOXF1 FOXO3 FTH1 FTL FUCA1 FYCO1 GAA GAB2 GABARAP GABARAPL1 GABARAPL2 GABRA1 GALC GALNS GATA2 GBA1 GCC2 GDF15 GGA1 GGA2 GGA3 GLA GLB1 GM2A GNPTAB GNPTG GNS GPSM1 GSK3B GUSB HCK HDAC6 HERC4 HEXA HEXB HGS HGSNAT HIF1A HMGB1 HMOX1 HPS6 HSP90AA1 HSP90AB1 HSPA5 HSPA8 HYAL1 IAPP ICAM1 IDS IDUA IFNGR1 IGF1R IGF2R IKBKB IL13 IL13RA2 IL1B IL1R1 IL4 IL4R IL6 IL6ST ILKAP IRAK1 IRF3 ITGA5 JAK2 KCNB1 KDM7A KIF1B KIT KXD1 LAMP1 LAMP2 LAMP3 LAMTOR1 LAMTOR5 LAPTM4A LAPTM4B LAPTM5 LAT LAT2 LGALS8 LGALS9 LGMN LIPA LRRK2 LYN M6PR MAEL MAN2B1 MANBA MAP1LC3A MAP1LC3B MAP1LC3C MAP3K7 MAP6 MAPK14 MARCHF1 MCL1 MCOLN1 MCOLN2 MCOLN3 MFSD8 MID1 MILR1 MITF MKRN2 MREG MRGPRX2 MSTN MT3 MTOR MYH9 NAGA NAGLU NAGPA NAPSA NCOA4 NDEL1 NEDD4 NEU1 NLRP3 NLRP6 NOTCH3 NPC1 NPC2 NR4A3 NUMB OFD1 PARK7 PARP1 PDCD1 PDE1C PDPK1 PEBP1 PHLPP1 PIK3C3 PIK3CD PIK3CG PIP4K2A PIP4K2B PIP4P1 PKLR PKM PLA2G15 PLA2G3 PLEKHM1 PLEKHM2 PPARG PPIA PPT1 PPT2 PRKAA1 PROM1 PSAP PSAPL1 PTGDR PTGDS PTGS2 PTPN11 RAB21 RAB34 RAB3A RAB5A RAB7A RAC2 RB1CC1 RING1 RIPK1 RIPK3 RNF40 RNF41 ROBO3 ROR2 RPS27A RPS6KA3 RPTOR RUBCNL S100A13 SBF2 SCARB2 SCFD1 SEC22B SERPINB3 SGSH SHC1 SHFL SIGLEC15 SIRT1 SLC11A1 SLC11A2 SLC17A5 SLC1A5 SLC2A12 SMCR8 SMPD1 SNAP23 SNAPIN SNX16 SNX4 SORL1 SORT1 SPAG9 SPHK2 SQSTM1 SRC STING1 STK11 STK4 STUB1 STX5 STX6 STXBP1 STXBP2 SUMF1 SYK SYTL4 TAB2 TAB3 TCIRG1 TFEB TGFBR2 TIFAB TMEM106B TMEM131L TNF TNK2 TP53 TPP1 TRAF2 TRAF6 TRIM21 TRIM25 TRIM28 TRIM69 TSC1 TSC2 TSLIG3A UBB UBC UBE2D1 UBE2D2 UBE2D3 UBE2E1 ULK1 ULK2 UNC13D VAMP7 VAMP8 VCP VHL VPS11 VPS13C VPS16 VPS18 VPS33A VPS33B VPS41 VPS4A VPS4B VTN XIAP XRCC5 YAP1 ZFYVE16 ZNF592

Column: Table2.xlsx-Sheet_1-Unnamed_8
Genes (148): AIFM1 ALOX15 ATP5IF1 BAX BCL2 BID BIRC2 BIRC3 CAMK2A CAMK2B CAMK2D CAMK2G CAPN1 CAPN2 CASP1 CASP8 CFLAR CHMP1A CHMP1B CHMP2A CHMP2B CHMP3 CHMP4A CHMP4B CHMP4C CHMP5 CHMP6 CHMP7 CYBB CYLD DNM1L EIF2AK2 EIF5B FADD FAF1 FAS FASLG FTH1 FTL GLUD1 GLUD2 GLUL H2AB1 H2AB2 H2AB3 H2AC1 H2AC11 H2AC12 H2AC13 H2AC14 H2AC15 H2AC16 H2AC17 H2AC18 H2AC19 H2AC20 H2AC21 H2AC25 H2AC4 H2AC6 H2AC7 H2AC8 H2AJ H2AX H2AZ1 H2AZ2 HMGB1 HSP90AA1 HSP90AB1 IFNAR1 IFNAR2 IFNB1 IFNG IFNGR1 IFNGR2 IL1A IL1B IL33 IRF9 JAK1 JAK2 JAK3 JMJD7-PLA2G4B MACROH2A1 MACROH2A2 MAPK10 MAPK8 MAPK9 MLKL NLRP3 PARP1 PGAM5 PLA2G4A PLA2G4B PLA2G4C PLA2G4D PLA2G4E PLA2G4F PPIA PPID PYCARD PYGB PYGL PYGM RBCK1 RIPK1 RIPK3 RNF103-CHMP3 RNF31 SHARPIN SLC25A31 SLC25A4 SLC25A5 SLC25A6 SMPD1 SPATA2 SPATA2L SQSTM1 STAT1 STAT2 STAT3 STAT4 STAT5A STAT5B STAT6 TICAM1 TICAM2 TLR3 TLR4 TNF TNFAIP3 TNFRSF10A TNFRSF10B TNFRSF1A TNFSF10 TRADD TRAF2 TRAF5 TRPM7 TYK2 USP21 VDAC1 VDAC2 VDAC3 VPS4A VPS4B XIAP ZBP1

Column: Table2.xlsx-Sheet_1-Unnamed_10
Genes (20): AIFM1 AIRE CASP8 CHCHD4 CUL3 FADD FLNC IKBKE KEAP1 OTUD1 PGAM4 PGAM5 RAD23B RIPK1 RNF31 SHARPIN TBK1 TMEM165 TNF TNFRSF1A

Column: Table2.xlsx-Sheet_1-Unnamed_11
Genes (6): ADPRS AIFM1 HSPA1A MIF OGG1 RNF146

Column: Table2.xlsx-Sheet_1-Unnamed_12
Genes (51): AIM2 BAK1 BAX CASP1 CASP3 CASP4 CASP5 CASP6 CASP8 CASP9 CHMP2A CHMP2B CHMP3 CHMP4A CHMP4B CHMP4C CHMP6 CHMP7 CYCS ELANE GPX4 GSDMA GSDMB GSDMC GSDMD GSDME GZMB HMGB1 IL18 IL1A IL1B IL6 IRF1 IRF2 NLRC4 NLRP1 NLRP2 NLRP3 NLRP6 NLRP7 NOD1 NOD2 PJVK PLCG1 PRKACA PYCARD SCAF11 TIRAP TNF TP53 TP63

Column: Table11.xlsx-Sheet_1-Supplementary_Table_11_Correlation_analysis_between_core_cell_death-related_genes_CDS_risk_score_and_infiltration_levels_of_28_immune_cell_types
Genes (18): AKR1C3 BECN1 CAMP CYBB FTH1 GCLM MAP1LC3B MPO NCKAP1 PADI4 PCBP1 PCBP2 PGD POR PTGS2 SLC1A5 SLC38A1 VDAC2
